Paper: PMC12747020
Source: Rummagene, which extracts columns of genes from supplementary tables. Genes are given as human symbols even where the study used another organism, and not in the table's order.

Column: medi-104-e46590-s001.txt--CD
Genes (49): SNCA LGALS9 HMGB1 TNFRSF8 TNFRSF9 CD27 TNFRSF18 PDCD1LG2 CD276 BTNL2 TNFSF18 ICOS LILRB1 ICOSLG CD2 KIR3DL1 IDO2 CD86 LAG3 BTN3A2 TIGIT HHLA2 ADORA2A LILRB2 VTCN1 HAVCR2 TMIGD2 TNFSF15 CEACAM1 CD226 NRP1 HLA-G LAIR1 CD200 CD28 PVRIG IDO1 CD70 LTA CD160 PDCD1 TNFRSF25 VSIR CD96 CD80 CD200R1 TNFSF9 BTLA SIRPA

Column: medi-104-e46590-s003.xlsx-Table_S1-gene_short_name; medi-104-e46590-s003.xlsx-Table_S1-gene
Genes (310): CD55 HLA-DRB1 CYBA ISG15 AGR2 SHROOM3 BST2 HSP90AA1 SAT1 IFRD1 TPM3 DSG2 SOD2 KRT8 PDZK1IP1 CIRBP PDIA4 PGC HSPH1 CLDN18 ANXA4 PIGR PSME2 TMEM59 CYB5A GPX2 S100A10 GADD45B TMSB4X POF1B CXCL2 CD74 S100P GPI LDLR TKT VEGFA NKTR TSPAN8 PHLDA2 PKM IFI27 CBX3 FTH1 HLA-E TCF7L2 ROMO1 COXFA4L3 SFN LTF DUSP1 MT1E SERPINB1 TM4SF1 GAPDH EIF2S2 EZR HLA-DPA1 CLDN4 LGALS4 SEC62 BTG2 EGR1 S100A6 PLS1 JUN CCND1 HEXIM1 IER3 GOLM1 UBB FLNB C19orf33 CD9 TMBIM1 HDGF COMMD6 LGALS3 H3-3A SSR4 EEF1D WDR45B HDLBP CAMK2N1 HMGA1 MYH9 FOS TFF3 RBM47 S100A16 ATF3 CFL1 DNAJA1 ALDH1A1 RNF213 FTL MPC2 MUC13 ARPC5 HLA-DRA MMP7 SEC61B HERPUD1 TPM4 ID1 SLC12A2 PLCG2 LIPF IER2 PEBP1 TSPAN1 KLK10 TUBB4B GABRP PRDX1 JUND HMGN2 PPP1R10 YWHAZ RNASE1 NMT1 CXCL17 XBP1 TRIM31 MARCKS SERF2 FAT1 NQO1 LDHA B2M HSPA1B JPT1 KLK11 UBC FAM3D ATP1B1 PABPC1 S100A14 MAL2 CYP3A5 LMO7 SYNE2 PSME1 DNAJB1 ANKRD11 CTNNB1 IL32 APOL1 IFI6 TXNDC17 EEF1B2 RND3 SPINK1 RHOB CAST DDX21 SLC44A4 BIRC3 LUC7L3 MT1G PSMB8 RAD21 MSI2 CD44 TSPAN3 ASS1 EIF5A TUBA1C FBL EPCAM LY6E CLDN7 PLEC ENO1 S100A11 GSTP1 PLAAT4 MDK PSMB9 NDRG1 CXCL1 CTSE SRSF7 PLAUR ANXA2 LAMB3 ITGA2 CYSTM1 TPM1 CA2 HSPA1A HLA-DPB1 TACSTD2 BLVRB C12orf75 SERBP1 MYL12A SLPI ZFP36L1 HSPB1 B4GALT5 NUCLEOLIN HMGCS1 TMEM123 TAP1 TAGLN2 PGK1 PRSS3 TUBA1B CST3 IDH1 IFITM3 SPTBN1 BTG1 SERPINA1 IQGAP1 CTNNA1 HLA-DRB5 ACTN4 UQCRC1 STAT1 MYOF CXCL8 REG1A CSTB LYZ HLA-B ITGA6 GALNT3 AHNAK SOX4 IGFBP2 PRKDC PPIA NET1 MYH14 COXFA4 RRBP1 LCN2 BHLHE40 CLU RAB11FIP1 ADAM9 CXCL3 GLUL HLA-DQB1 ANXA11 CTSS KLF5 STARD10 TXN CALM1 PDLIM1 DDT ANXA1 ID2 APOL6 HSPA6 TAPBP PPA1 TNFAIP3 CYC1 BRI3 MUC5B KRT19 FAM120A H3-3B LMNA DEK TNFAIP2 TMSB10 MUC1 TMC5 MTDH PGA3 ITGB1 PA2G4 PRRC2C TFF1 PARP14 KRT7 HES1 CTSD MT1X TIMP1 HLA-F EIF4G1 PNRC1 KRT18 AP2B1 JUNB PGA4 SRSF5 SERPINB5 LRRFIP1 CCNL1 SARAF APRT YBX3 ITGB4 PLAAT3 CMPK1 WSB1 ZFP36L2 HLA-A DIAPH1 GPRC5A MT2A PSCA CAPNS1

Column: medi-104-e46590-s003.xlsx-Table_S2-gene_short_name; medi-104-e46590-s003.xlsx-Table_S2-gene
Genes (303): CBX3 PEBP1 JPT1 TNFAIP2 ENO1 CD55 PLS1 SRSF7 LMO7 TMEM59 C12orf75 ASS1 RNF213 CAPNS1 MYOF KLK11 HLA-DRB1 LGALS4 DSG2 C19orf33 JUN ITGA2 NQO1 EEF1D PDZK1IP1 NDRG1 SEC61B KRT8 PKM LDLR RHOB B4GALT5 PLAUR BST2 SLC44A4 EIF2S2 CXCL1 TIMP1 PNRC1 ANXA1 TXNDC17 S100P CAMK2N1 LRRFIP1 TCF7L2 CYP3A5 TPM3 HMGA1 PLAAT3 CD44 ATF3 ISG15 ROMO1 KLK10 TMC5 PSMB9 PSME2 KRT18 TXN PGK1 CLDN18 MYL12A CCNL1 PPIA TFF1 SAT1 TMSB10 WDR45B MYH9 CXCL2 AP2B1 EGR1 ALDH1A1 EIF5A LDHA BHLHE40 SOX4 RNASE1 COXFA4L3 TUBA1C ANXA2 PPP1R10 PA2G4 CSTB HLA-B LAMB3 AHNAK ID1 RAB11FIP1 CYB5A BLVRB MPC2 TMSB4X DDX21 FLNB MUC13 HERPUD1 NUCLEOLIN HDLBP CD9 TPM1 UQCRC1 IFITM3 CTSS IDH1 SFN PRKDC CLU PLCG2 DNAJA1 HSPA1B NET1 KLF5 HMGCS1 TRIM31 PLEC DIAPH1 STAT1 SOD2 GADD45B S100A16 CA2 IQGAP1 TM4SF1 PIGR ZFP36L2 TUBB4B PHLDA2 AGR2 CTNNB1 TMBIM1 CLDN4 HLA-DPB1 GPRC5A JUND ACTN4 ITGB4 MTDH HLA-E TAPBP ITGA6 RBM47 IGFBP2 HSPA1A TNFAIP3 TSPAN8 PGC S100A11 HDGF PSMB8 FAM120A RRBP1 BTG2 MT1X SSR4 IFI6 POF1B PSME1 ZFP36L1 HLA-A SERPINB5 CD74 CTSD LUC7L3 FBL H3-3B MMP7 LCN2 CXCL3 CALM1 MT1G ANKRD11 SEC62 MYH14 PRDX1 COMMD6 HSPH1 CXCL17 TFF3 EIF4G1 HSPB1 GOLM1 HLA-DPA1 WSB1 LGALS3 CTNNA1 EZR LMNA CIRBP YWHAZ PDIA4 GPX2 PARP14 FTL MSI2 KRT19 SPINK1 LTF FAM3D HMGN2 CMPK1 PLAAT4 SERF2 APOL6 RAD21 GALNT3 PRSS3 FOS SERPINB1 CTSE ANXA4 ADAM9 ATP1B1 LIPF KRT7 TPM4 STARD10 APOL1 TMEM123 REG1A GABRP IL32 TKT IFRD1 GAPDH SERPINA1 DUSP1 FAT1 SERBP1 CAST MARCKS LYZ GPI JUNB APRT TSPAN1 HLA-F PRRC2C GSTP1 PPA1 MAL2 SRSF5 EPCAM HSPA6 HLA-DRA ITGB1 IER3 PGA4 TSPAN3 SYNE2 MUC1 BRI3 IFI27 HLA-DRB5 TAP1 NMT1 LY6E MT2A XBP1 B2M BTG1 CYC1 MUC5B UBB SLPI CST3 GLUL RND3 CXCL8 TAGLN2 PGA3 SLC12A2 DDT BIRC3 HSP90AA1 CFL1 SPTBN1 SHROOM3 CLDN7 HEXIM1 CYSTM1 S100A6 DEK TACSTD2 NKTR S100A14 UBC TUBA1B CCND1 ANXA11 VEGFA H3-3A DNAJB1 S100A10 HLA-DQB1 ARPC5 SARAF ID2 PABPC1 PDLIM1 IER2 FTH1 CYBA

Column: medi-104-e46590-s003.xlsx-Table_S3-gene_short_name; medi-104-e46590-s003.xlsx-Table_S3-gene
Genes (308): CTNNB1 SLPI CTSS TIMP1 EPCAM PLAUR CYSTM1 PLAAT3 TMBIM1 STAT1 TACSTD2 MUC13 LRRFIP1 HDLBP CMPK1 LMNA ITGA2 CD55 MTDH S100A16 CA2 HLA-DRB1 LY6E HSP90AA1 CTNNA1 SPTBN1 TMEM123 APOL1 SRSF5 COMMD6 CFL1 PPP1R10 CXCL3 PDIA4 EGR1 KRT18 TUBA1B AHNAK JPT1 PPA1 RNF213 HDGF CCNL1 TNFAIP2 PGA3 B2M YWHAZ TSPAN8 ID2 PRDX1 ENO1 JUND KRT7 PEBP1 IFI6 IER2 SERPINB1 RBM47 CYBA CSTB CXCL8 TAGLN2 PRRC2C MT1G CXCL1 COXFA4 SHROOM3 MYH14 GADD45B MYH9 HLA-DRB5 ANXA4 C19orf33 MAL2 HLA-DPB1 SOD2 XBP1 VEGFA IGFBP2 CALM1 MT2A TPM1 EZR TSPAN1 CTSE PHLDA2 MDK GLUL LMO7 PLCG2 TPM3 LTF TXN RAD21 KRT19 UQCRC1 ANXA2 DNAJA1 GOLM1 CYB5A PRKDC RHOB SAT1 FAM120A SARAF UBC NUCLEOLIN PDZK1IP1 AGR2 EIF4G1 CLDN7 GABRP CAPNS1 NQO1 LCN2 SPINK1 BLVRB HLA-F PLAAT4 APOL6 CAMK2N1 KLF5 GAPDH CYP3A5 PGA4 ITGB4 FBL DIAPH1 ANKRD11 KLK10 PGC PDLIM1 CLDN4 IFRD1 COXFA4L3 HLA-B LGALS3 MUC1 CD44 ROMO1 TUBA1C ID1 LDLR STARD10 IFI27 HSPB1 FAT1 HSPH1 TFF3 IFITM3 BIRC3 B4GALT5 SERBP1 BST2 TNFAIP3 S100A6 ADAM9 ZFP36L2 CTSD S100A14 ISG15 LYZ HLA-E DSG2 EIF2S2 CCND1 JUNB ANXA1 MT1X WSB1 BRI3 PSMB9 MYOF IQGAP1 WDR45B PKM MYL12A TMC5 YBX3 HMGA1 HSPA6 PSME2 SSR4 MARCKS CAST FLNB ITGB1 HLA-A DNAJB1 EEF1D MUC5B APRT FTH1 TM4SF1 CLDN18 UBB GPI PPIA TSPAN3 PA2G4 MSI2 GPRC5A LAMB3 SERF2 PRSS3 IDH1 SERPINA1 MPC2 SEC61B DEK BHLHE40 PGK1 IER3 GALNT3 ZFP36L1 TMSB4X TPM4 HES1 ATF3 TFF1 ITGA6 RND3 CST3 TXNDC17 KRT8 NDRG1 BTG2 PLEC S100P BTG1 HSPA1B HLA-DQB1 MT1E RAB11FIP1 SLC12A2 MMP7 IL32 ANXA11 SLC44A4 TAP1 SFN FOS HLA-DPA1 RNASE1 SERPINB5 TKT DDT NET1 EIF5A ATP1B1 DDX21 PSME1 POF1B S100A10 GSTP1 HEXIM1 KLK11 ALDH1A1 REG1A GPX2 FTL TRIM31 JUN LDHA ARPC5 CBX3 HSPA1A TAPBP CXCL2 SYNE2 LGALS4 CXCL17 HMGCS1 PARP14 FAM3D SOX4 RRBP1 HERPUD1 CIRBP ACTN4 C12orf75 DUSP1 CYC1 S100A11 HLA-DRA PNRC1 HMGN2 LIPF NMT1 PLS1 TCF7L2 TUBB4B LUC7L3 PSCA CD74 NKTR CLU H3-3B PABPC1 CD9 ASS1 PSMB8 PIGR AP2B1 H3-3A SRSF7 EEF1B2 TMSB10
